Paper: PMC8687540
Source: Rummagene, which extracts columns of genes from supplementary tables. Genes are given as human symbols even where the study used another organism, and not in the table's order.

Column: pcbi.1009658.s001.xlsx-Table_S1-RBP
Caption: **S1A Fig**  Analysis information for 143 RBPs.Table with all 143 cardiac expressed RBPs, number of mRNA and TE correlating targets and significance of correlations, clusters of coregulated RBPs, and average RNA expression levels in human left ventricle.(XLSX)  Click here for additional data file
Genes (143): FASTKD2, WDR43, PPIL4, FMR1, HNRNPK, UTP18, FXR1, SSB, SUPV3L1, DROSHA, ZC3H8, SLTM, TAF15, TIA1, GRWD1, EIF3G, CPEB4, SBDS, HLTF, NONO, RBM22, UPF1, PABPN1, NKRF, ZNF800, SRSF1, UCHL5, DDX59, ILF3, EXOSC5, SFPQ, SMNDC1, EIF3D, SND1, DDX3X, XRCC6, RBM5, BCLAF1, RBM20, PTBP1, DDX6, STAU2, GPKOW, METAP2, FAM120A, BUD13, PUM1, CPSF6, SRSF9, BCCIP, NIPBL, NCBP2, SDAD1, SF3A3, LARP7, HNRNPA1, LARP4, AATF, YWHAG, PCBP1, SUGP2, CSTF2T, SF3B1, FXR2, GRSF1, RPS3, GNL3, AARS1, HNRNPU, ZNF622, DGCR8, NPM1, AKAP8L, TRA2A, IGF2BP2, APOBEC3C, WRN, ZRANB2, TARDBP, QKI, PRPF4, NIP7, RBFOX2, CDC40, SLBP, DKC1, SAFB, XRN2, AQR, GTF2F1, EFTUD2, XPO5, PCBP2, KHSRP, AGGF1, FUBP3, POLR2G, DDX52, DDX21, DDX42, SAFB2, ABCF1, EIF4G2, KHDRBS1, YBX3, HNRNPL, UTP3, ZC3H11A, PRPF8, AKAP1, DDX24, SRSF7, EIF3H, HNRNPC, HNRNPM, FUS, RBM15, PPIG, DDX51, TIAL1, HNRNPUL1, DHX30, FKBP4, FASTKD4, G3BP1, SERBP1, PUM2, CSTF2, RPS11, NOLC1, PUS1, MTPAP, GEMIN5, RO60, PABPC4, PHF6, U2AF2, DDX55, SUB1, FTO, SF3B4, WDR3, EWSR1

Column: pcbi.1009658.s003.xlsx-Table_S3-Dual-function_RBP; pcbi.1009658.s002.xlsx-Table_S2-Dual-function_RBP
Caption: **S3 Table**  Multifunctional RBPs’ localization.Table with all 21 multifunctional RBPs and their cellular localization (0: absent; 1: present).(XLSX)  Click here for additional data file
Genes (21): PUM1, DDX3X, DDX42, HNRNPM, SRSF1, U2AF2, RBM22, GEMIN5, NOLC1, TRA2A, DROSHA, SRSF7, BCLAF1, PRPF8, G3BP1, UCHL5, FASTKD2, DDX6, FAM120A, NKRF, EFTUD2
